Gene lists read by software from the paper's tables and supplementary files (Rummagene). Names were converted to human gene symbols, whatever the organism studied; row order is not kept.

Genes (86): NAGLU, SH3TC2, RYR2, FLNC, DACH1, FAHD2B, RGS22, ASTN2, NBPF15, G6PC1, CHCT1, EFCAB8, DPYD, GLYATL2, CLIP1, CADPS, ZNF281, MKRN3, CBLN1, SPTAN1, TMEM37, SIX4, ANKRD30A, FLG, NPPA, CUTC, MAPKBP1, KCNQ3, ZDHHC4, ARFGAP3, IFNA2, ORAI1, KCNT2, PCLO, RGPD4, RP1L1, ITGA6, MYLK4, ACAP1, PPIAL4A, GATAD2B, MKI67, ARRB1, LNPEP, TRIM64B, RNF20, PRKCH, CLSPN, AGBL4, TRAF2, SEMA3A, SH3RF2, ZFHX3, NBPF1, TP53, ANKRD35, FEM1C, CNGA2, SLC9A2, FCGBP, CACHD1, SLC7A7, ZFYVE26, SHISA6, TC2N, DGKE, CFL2, RFC4, SIM2, KIF17, PHF20L1, ZNF471, KLHL10, SACS, ZBTB38, PTS, PRG4, FABP4, CYP1A2, SLC39A11, C6orf118, PIK3CA, ABCA10, RPTN, CRISPLD1, TAC4
Column: pone.0135007.s010.xlsx-Sheet1-Unnamed_2
Caption: isolated from CRL2338/HCC1954 cells [25]. This comparison yielded 84 non-synonymous mutations within 81 genes (**S4 Table**)  Mutations identified from CRL2338/HCC1954 single-cells.A summary of the mutations identified in CRL2338/HCC1954 cells as well as the mutations previously identified using bulk genomic DNA from canSAR. Also included are mutations previously identified across cancer types (cancer5000).(XLSX)  Click here for additional data file

Genes (7): SACS, ZNF471, TP53, FLG, ZFHX3, NBPF1, PIK3CA
Column: pone.0135007.s010.xlsx-Sheet1-Unnamed_4

Paper: PMC4547741
